Paper: PMC9557223
Gene lists read by software from the paper's tables and supplementary files (Rummagene). Names were converted to human gene symbols, whatever the organism studied; row order is not kept.

Column: Table_2.xlsx-cluster-2-Unnamed_0; Table_4.xlsx-correlation-gene; Table_1.xlsx-survival_landscape-Unnamed_0; Table_5.xlsx-Diff_gene-gene
Caption: Click here for additional data file
Genes (34): NOTCH1, ANKRD13C, DAPK2, SIK1, CAV1, TFDP1, CHEK2, NTRK2, TLE5, TLE1, BCL2, MCL1, TSC2, MYBBP1A, PTK2, MTOR, ITGB1, CEACAM6, E2F1, ITGA5, IKBKG, MAP3K7, PIK3CA, STK11, AKT1, CRYBA1, BRMS1, PDK4, ZNF304, SRC, PTRH2, SNAI2, BMF, CEACAM5

Column: Table_2.xlsx-HDAC-gene
Caption: Click here for additional data file
Genes (12): HDAC11, HDAC6, HDAC3, HDAC2, HDAC4, DNMT1, HDAC5, HDAC1, HDAC8, HDAC10, HDAC7, HDAC9

Column: Table_2.xlsx-SIRT-gene
Caption: Click here for additional data file
Genes (7): SIRT7, SIRT5, SIRT3, SIRT1, SIRT2, SIRT6, SIRT4

Column: Table_2.xlsx-oncogene-gene
Caption: Click here for additional data file
Genes (15): PIK3CA, MTOR, TP53, STAT3, CTNNB1, MYC, PTEN, VHL, AKT1, BRAF, EGFR, VEGFA, KRAS, CCND1, HRAS
